Paper: PMC12691371
Source: Rummagene, which extracts columns of genes from supplementary tables. Genes are given as human symbols even where the study used another organism, and not in the table's order.

Column: cancers-17-03876.nxml-Table_3-Genes
Genes (64): TICAM1, CDH1, PARP1, VDAC1, EIF2AK3, IL18, ANAPC7, TRADD, GBA1, CASP1, BAD, PPIF, ATG3, BOK, RIPK1, XIAP, CASP7, NFKBIA, UBE2E1, RAPGEF3, NR2C2, HK1, RHOA, VDAC2, TNFRSF1A, DIABLO, TP53, MAVS, GSDMD, ERN1, TNFRSF1B, BCL2L1, PDIA3, ANAPC10, CTSL, BID, VDAC3, FADD, MCL1, MAP3K3, MCU, ATG5, LAMP1, NOXA1, FAS, ATG7, BBC3, ATF6, CDC26, UBE2D1, MLKL, CASP8, BCL2L11, BAX, STAT3, CASP4, IL1B, CASP6, SCAF11, BIRC2, CALR, CASP3, BCL2, MAPKAPK2

Column: cancers-17-03876.nxml-Table_5-Name
Genes (6): MAP3K3, VDAC2, HDAC1, DIABLO, FTH1, CASP1
